Paper: PMC6305824
Source: Rummagene, which extracts columns of genes from supplementary tables. Genes are given as human symbols even where the study used another organism, and not in the table's order.

Column: IBJ-23-34.nxml--Shared_gene
Caption: SLC26A2, GART, and CCDC68 genes were differentially expressed in three or more cancer types (**Table 1**)  The expression pattern of DCGs across different cancer typesCXCL3SLC7A5SLC26A2GARTOvaryMelanoma LungCCDC68KidneyEsophagus Colon
Genes (5): CCDC68 CXCL3 GART SLC26A2 SLC7A5
